Paper: PMC10292820
Source: Rummagene, which extracts columns of genes from supplementary tables. Genes are given as human symbols even where the study used another organism, and not in the table's order.

Column: DataSheet_1.doc-1-GLYATL1B
Caption: (m6A, m1A, M7G, and m5C) and identified m6A, m1A, M7G, and m5C regulators (23) (**Table S2**)  Click here for additional data file
Genes (15): CPS1 FPGS UROC1 MTHFS SIRT4 DDAH2 FAH CLN3 NAGS DAO AMDHD1 FTCD ADHFE1 NOXRED1 CTPS1

Column: DataSheet_1.doc-1-PHGDH
Caption: (m6A, m1A, M7G, and m5C) and identified m6A, m1A, M7G, and m5C regulators (23) (**Table S2**)  Click here for additional data file
Genes (15): GLS PYCR2 GFPT1 GOT2 GLUD2 RIMKLA GCLC GLS2 ARG1 HAL GLUD1 GGT1 GLUL GCLM GOT1

Column: DataSheet_1.doc-1-ASL
Caption: (m6A, m1A, M7G, and m5C) and identified m6A, m1A, M7G, and m5C regulators (23) (**Table S2**)  Click here for additional data file
Genes (15): NOS1 NOS2 ASNS CTPS2 OTC ASNSD1 PFAS ATP2B4 LGSN PPAT AADAT OAT ASS1 PRODH NOS3

Column: DataSheet_1.doc-1-PRODH2
Caption: (m6A, m1A, M7G, and m5C) and identified m6A, m1A, M7G, and m5C regulators (23) (**Table S2**)  Click here for additional data file
Genes (15): SLC38A1 CAD ATCAY GMPS DGLUCY ALDH5A1 PYCR3 ALDH4A1 SLC39A8 ASRGL1 ARHGAP11B SLC7A7 SLC25A12 AGMAT TAT

Column: DataSheet_1.doc-1-GAD2
Caption: (m6A, m1A, M7G, and m5C) and identified m6A, m1A, M7G, and m5C regulators (23) (**Table S2**)  Click here for additional data file
Genes (13): ART4 GFPT2 GAD1 GLYATL1 PYCR1 NIT2 MECP2 ALDH18A1 RIMKLB NR1H4 ARG2 SLC7A11 DDAH1

Column: DataSheet_1.doc-4-METTL1
Caption: (m6A, m1A, M7G, and m5C) and identified m6A, m1A, M7G, and m5C regulators (23) (**Table S2**)  Click here for additional data file
Genes (5): DCPS NUDT10 DCP2 WDR4 NSUN2

Column: DataSheet_1.doc-4-EIF4E
Caption: (m6A, m1A, M7G, and m5C) and identified m6A, m1A, M7G, and m5C regulators (23) (**Table S2**)  Click here for additional data file
Genes (5): GEMIN5 LARP1 EIF4E2 EIF4E1B EIF4E3

Column: DataSheet_1.doc-4-EIF4A1
Caption: (m6A, m1A, M7G, and m5C) and identified m6A, m1A, M7G, and m5C regulators (23) (**Table S2**)  Click here for additional data file
Genes (5): LSM1 NCBP2L SNUPN EIF4G3 IFIT5

Column: DataSheet_1.doc-6-gene
Caption: (m6A, m1A, M7G, and m5C) and identified m6A, m1A, M7G, and m5C regulators (23) (**Table S2**)  Click here for additional data file
Genes (56): NOS3 NOS2 ASNS NOXRED1 GMPS DDAH1 SLC38A1 ALDH18A1 GLS GLUL ARHGAP11B GLUD2 PYCR1 CAD ASNSD1 PPAT ATCAY NOS1 ART4 ASS1 AGMAT GCLM SLC39A8 ARG2 ASRGL1 OAT CTPS1 CTPS2 PHGDH GCLC PYCR3 GLUD1 GLS2 ALDH5A1 PYCR2 FPGS CLN3 GOT2 OTC SLC7A11 GLYATL1B UROC1 DAO NIT2 SLC7A7 DDAH2 SIRT4 DGLUCY RIMKLA NAGS HAL ADHFE1 GFPT1 GAD1 PFAS GLYATL1

Column: DataSheet_1.doc-7-name
Caption: (m6A, m1A, M7G, and m5C) and identified m6A, m1A, M7G, and m5C regulators (23) (**Table S2**)  Click here for additional data file
Genes (43): NOS1 NOXRED1 OTC DAO ASRGL1 NAGS ASNS PYCR1 UROC1 GCLC CTPS1 PHGDH GLUD1 GLS2 NIT2 GAD1 PYCR2 ALDH18A1 GOT2 NOS2 OAT ASS1 GLUD2 GMPS DDAH2 HAL GLUL GLS DDAH1 AGMAT SIRT4 CTPS2 ALDH5A1 SLC7A11 NOS3 ARG2 CAD PYCR3 GCLM DGLUCY PPAT GFPT1 PFAS

Column: DataSheet_1.doc-8-gene
Caption: (m6A, m1A, M7G, and m5C) and identified m6A, m1A, M7G, and m5C regulators (23) (**Table S2**)  Click here for additional data file
Genes (27): SBSN CTRB1 PRTN3 KRT6C RTL1 TP63 TMPRSS11D LY6D APOC3 GBP6 KRT5 CST6 KRTAP3-1 SULT2A1 KRT40 ELANE MPO A2ML1 ANXA8 CGB5 SERPINA9 OBP2B ANXA8L1 AFP MAL APOA2 CSTA

Column: DataSheet_1.doc-14-Ensembl_ID
Caption: (m6A, m1A, M7G, and m5C) and identified m6A, m1A, M7G, and m5C regulators (23) (**Table S2**)  Click here for additional data file
Genes (598): GALNT16 LDHA NPPB MYSM1 OR5A2 CDY1 FOXP1 NUCB2 GPR35 ZNF551 NCAN ESM1 MYOM2 PTPN12 MNMIP1 STARD5 KCNJ5 VTA1 TMEM52 KLHL10 GCNT4 TONSL SLC18A2 NREP GC ISLR2 HSDL2 FBXO6 NYAP2 EPB41L2 CDH6 RAD23A AP5S1 TMOD1 QRFP RWDD2A BDH1 NOTCH2 BIN3 G2E3 ADTRP PLP2 KRTAP19-3 NCEH1 IL27RA RASD2 BTBD16 DHX15 RNASE8 ARMH2 SLA CFHR2 PTGR1 NOP16 CDO1 ITGB6 PBX1 CRH ELAPOR1 SIPA1 RIC8B POPDC3 LAMTOR4 ATP6V0E1 IGF1R PLCE1 FARS2 CALB2 PKMYT1 MTF2 AMZ2 SERPINB12 ASGR1 RPF2 RARRES1 NIF3L1 FBXO45 ZMYND10 MFN2 GPSM2 MINDY4 VAC14 PRAMEF4 WNT1 CLBA1 RPS6KB1 NLGN2 MED31 HMGB2 SORBS2 WFDC6 HOXC13 CTAGE6 OR5L2 SIM2 TOR4A RPS24 TSPEAR MUSK DHDDS DLX6 LSAMP PLK3 PAQR3 N4BP1 LIMD2 RAB5C SMARCC1 LAMA1 SPCS2 PLOD1 RNF5 PROSER2 DENND1A CD79B DIPK1A RHOC OSBPL5 DDX21 TRIM25 PKP2 SLC35D3 NTM C8orf76 NOP2 APBA2 DDR1 ZNF451 CDC50A ANKRD1 NLGN3 EML2 ZNF566 SYNJ1 PAX3 PSMB5 RTN2 PTPRH EXOSC7 PIH1D2 ANTXR2 DNAH3 SEPSECS SLC5A10 WDR36 NR6A1 COX17 PIGV SPATA31D1 WDR90 MT1A ITGB3BP UBE2J1 ERRFI1 TNPO3 NDUFA3 NTN5 GBP5 LCN6 TTC5 FAM185A NPIPB3 GCK ICA1 ATP6AP2 MRPL10 MSANTD4 IFNA16 SERPINE3 HOOK3 ZNF880 NR2F1 C1orf35 PLP1 ADGRA3 DACH1 PRG4 SDAD1 FAM89B EXTL2 OR14A16 PLCD4 DOC2A TRAF3IP2 PNMA6A EVX1 ABCA1 CDS2 SMIM43 PHYKPL OR2D2 STK35 MCOLN2 KLK8 KRTAP19-1 PDE1C FAM217B ULK1 SLC45A4 SMIM32 TBC1D3B CDK5RAP2 PRRT2 DCDC2C CFAP298-TCP10L PTGS2 TTLL1 CRB3 POLG IQCJ ACOX2 ZCCHC17 ZNF425 CXCR1 ATP23 MTRF1 GRAMD1C RAD17 USP18 WDR70 MORF4L2 MED1 MED8 NCAPH2 BCL7C CLN6 ZFHX2 TOMM40 MAF1 FAM90A26 HBZ OR2V2 PDCD6 SAP30 PTPRB STOX1 DPEP2NB CREG1 CLPSL2 SPI1 CTSA SERTAD2 PGBD4 WBP2NL RBM43 TMCO1 CAPN3 F2RL2 PAGE2 ZNF850 DESI2 STPG1 MNT PES1 PIGO MASP2 ST3GAL6 ERO1B RPL38 POU2AF2 UPP1 CHN2 ASB2 MAP9 CCDC90B WAS FCGR2B LEMD2 MYADML2 PI4K2A XCL1 TMED6 OR51E2 PIGA MPLKIP EP400 PRKAG3 RNF24 RIPPLY3 ZNF350 SGCB ZBTB21 GLI3 MZT2B RCAN3 BTLA LRRIQ4 VPS45 PSMB6 FGFBP1 PCDHGA2 STMP1 SZRD1 POGK SPDYE8 ZNF780A RECQL RXRB UBE2N USP17L15 VRK3 CFB CALHM2 ART5 DRC5 RBM15B PHF1 AKR1C2 RBM46 LYZ MAFK ONECUT1 DCAF7 RMI2 OR5M8 ZNF318 CDON ZFYVE19 TSPAN19 CENPE ZNF664 KRT1 PRSS48 PXT1 TULP2 CREM ARL8B DPYSL3 PTPN4 SPINK1 MED28 B3GNT4 PRKG2 FCRL1 FHOD1 KCTD1 DCDC1 CWC27 NPBWR2 ZDHHC6 FBXO28 SBNO2 INTS13 MELTF MARVELD1 OR7A17 SERPINB11 MATN3 PPARA MICOS10 KCNE4 HAO1 SCFD2 LNPEP POTEC ZC3H8 GPR171 DGKD CDK8 PTCD3 PLIN1 MMP8 ANXA3 H3C7 RCN3 IL32 RPL41 PDRG1 ATAD3C KIF1B ATP2A1 GNA12 TMEM143 MSANTD3 UQCRB MCL1 ZGRF1 ZNF486 CPT2 EIF2AK2 RHEB UPF2 NOBOX XPO4 LOC102723475 GDF9 KDM5B USP9X FLYWCH2 PHEX ECHDC3 PDCD4 SPZ1 ZZEF1 UQCRC1 SEC14L3 OR1J2 WNK4 FGFR4 RFX4 ADCY2 ACTL7A UBE3A PDIA3 EFS TAF9B SMARCC2 SERPINI1 C14orf93 POU6F1 PHACTR3 PFN2 NRAP PRPH2 S100A12 C10orf90 ELAC2 ANKMY1 MMUT RNF44 DENND5A YWHAB CCDC188 FGF10 PPP1R7 FCGRT APIP HAUS5 TLL2 AGXT2 SOSTDC1 MAPK4 KBTBD8 OR8D1 FOCAD TNNT1 PCMTD1 HS3ST3A1 MBOAT1 TREH PDE5A MT-ND1 IFNA1 STX17 DDX60L FXYD6 BPI RBM12 MRPL22 CYP2E1 SLC33A2 NCAPG PAGE2B EVPL FATE1 PRB2 SNRNP35 NRK VSTM2A RBMS2 LRIG1 TBX19 MEP1A DOCK10 ATOH7 TRMT44 KRTAP1-5 CEACAM19 ZNF304 SLPI TTLL4 RAB4B LIPJ KDM4E DROSHA ZNF708 CAND1 MOGAT2 PRR23A CD1C LHX5 JAKMIP3 GABRA3 IL12A DEFA1 LRRC32 ZNF622 GRIP1 VNN2 PRDM10 PRKACB PRDM9 IP6K3 THOC1 ANAPC1 SLC15A5 DIO1 DEFB4B REM2 ADAMTSL4 MZT2A NME1-NME2 H6PD CBY3 TIGAR TRIM51 RGS20 RCOR1 COL19A1 MYH7 RMND5A RPL23A SETDB2 PPOX A2ML1 PCBP3 GLRA3 EOMES HTR1F FN3KRP ZNF132 KCNJ11 GNAT2 EIF3I CYP2D6 RPL9 ISG20L2 MAP2K7 ANKRD20A1 APPL1 CLEC5A ARFGEF1 ARL17B DNMT3A OGDHL CRYBB1 GUCY1A1 VSTM2B KLK10 PCDH11X LRRC26 MGA C19orf73 NR5A2 FAHD2B PPP4C KIAA1328 XYLT2 CSPG4 SERPINB3 CBL ZNF778 BPIFA1 AMN DCP2 FAT3 PON1 RLN1 MRPS11 CTXND1 TIPIN KATNB1 ABHD5 POLR2I BRDT LPCAT3 GALC TYK2 RAD54L OR10H1 SIN3B CCDC63 ENTPD6 TRABD2B SLC2A1 CALML5 PHLDA2 UBE2Z CHORDC1 CLCA4 SMIM2 NDUFAF2 WIF1 OTUD1 ALDOA GLYCTK SLC20A1 PLIN4 FGF23 GCNT2 DIPK1B EPHA3 SCPEP1 RPRM ZNF248 IL10RA FANK1 HEY2
